Paper: PMC9975461
Source: Rummagene, which extracts columns of genes from supplementary tables. Genes are given as human symbols even where the study used another organism, and not in the table's order.

Column: CTM2-13-e1213-s001.xlsx-Supplemental_File_2-Gene_Name
Caption: previous study. 16 The list of enriched genes has been added to Supporting File **S2**  Supporting Information  Click here for additional data file
Genes (315): ABCC3 ABCC4 ABCD3 ACP3 ACSM6 ACTL7B ACYP2 ADAD1 ADGRG1 ADNP2 AFF4 AIFM2 AKAP6 ANO6 ARID5B ARL4A ARMC1 ARRDC4 ARSI ATF3 ATP11A ATP5IF1 BASP1 BCL10 BCL6 BMERB1 BMPER BMS1 C10orf143 C5 CACNA2D1 CCDC192 CCDC81 CCDC9 CCL2 CCNG1 CCNK CD1D CD46 CDK6 CDKL1 CDV3 CFAP73 CHAC2 CNTN5 CNTNAP2 CPA6 CPEB3 CPLANE1 CSGALNACT1 CSNK1G3 CTNND1 CUL4A CWC27 CWH43 CYB5R5 CYP1B1 CYP20A1 DAGLB DCAF12L1 DCAF4L2 DCPS DCTN4 DCUN1D5 DDAH1 DDX46 DDX59 DGKI DNAH5 DNAJC6 DPYSL2 DUSP5 DYNC2H1 ECT2 EDN2 EEF1AKMT4 EMILIN2 EMP1 EOLA1 EPHA2 EPHA6 ERBIN EXOC4 FAM184A FAM3C FBN2 FBXL17 FBXO28 FEM1C FGF10 FGFRL1 FMN2 FNDC3B FNIP1 FOXN2 FRMD4A FSTL5 FXYD4 GAPVD1 GDF11 GIPC1 GIPC2 GLUL GNL2 GRSF1 GULP1 HDGF HES1 HIVEP1 HIVEP3 HNF4A HNRNPLL HPS5 HRK HSP90AA1 HSPA12A HSPA13 HTATIP2 IGFL1 IKBKB IL1RAP IL6 IMMP2L INTS9 IRAK1BP1 IRX1 JADE1 JADE2 JMJD1C JPH2 JUP KANK1 KIAA0825 KIAA1671 KIF5C KLF5 KLHL26 LAPTM4A LARP1B LCE5A LGR6 LIMD1 LOC728743 LPP LPXN LRP3 LYPLAL1 MAFB MAMDC2 MAP1LC3C MAPKAP1 MBNL1 MCFD2 ME3 MECOM MED30 MID1 MRPS22 MTCH2 MTERF1 MTMR11 MUC12 MUC13 NAALADL2 NCAPG2 NCOA7 NDRG1 NDUFS3 NECTIN2 NENF NFIC NFX1 NHS NOC4L NOG NOX1 NR2F2 NR4A2 NSUN4 NUCKS1 ODF1 OGDH OLFML2B OPALIN OPHN1 OR2A42 OR4C46 OR8G5 OSCP1 OXNAD1 PAK2 PAM PARP3 PCDH11Y PCDH9 PDE4D PDS5A PDZRN4 PFDN1 PIWIL4 PJA2 PKN2 PLAAT2 PLB1 PLCL1 PLCL2 PLEKHF2 PLPP5 PMEPA1 PNMA2 POLA1 POLR2J POLR3D POTEA PPP2R1B PRDM1 PRDM9 PSAP PTGES PTGIS PXDN RAB5A RAD51B RAMP3 RARB RBBP6 RCC1 RDH14 RGPD2 RMDN1 RNF139 ROCK2 ROR2 RSPO3 RUMY4 S100A2 SASH1 SCAND1 SCG2 SCGB1A1 SEC11C SEC22B SENP6 SGMS1 SH2B2 SHB SHLD1 SIK3 SLC2A6 SLC2A8 SLC33A1 SLC35A3 SLC35G3 SLC38A8 SMAD2 SNAPC3 SNTG1 SPATS2L SPIN3 SPMIP3 SSPN SST ST3GAL1 STAG1 STAM STN1 STXBP6 SUGT1 SUPT20HL2 SYAP1 TAS2R5 TBL1X TBX19 TCTA TENM4 TFCP2L1 TMEM132D TMOD3 TMTC3 TNFAIP3 TNS3 TPTE TRAF3IP2 TRIO TRMT2A TSC22D3 TSN TSSC4 TUT7 TVP23C-CDRT4 UBASH3B UHMK1 ULBP3 UNC93B1 UNG UTP23 VAPB VCX3B VDAC1 WDR26 WEE1 WWP2 YIPF5 YIPF7 YTHDF3 YWHAQ ZBTB7B ZDHHC4 ZFP36L2 ZNF181 ZNF212 ZNF226 ZNF706 ZNF83 ZXDA
